Source: Rummagene, which extracts columns of genes from supplementary tables. Genes are given as human symbols even where the study used another organism, and not in the table's order.

Genes (5): FGFR1, FLT3, JAK2, PDGFRA, PDGFRB
Column: 11899_2024_Article_738.nxml-Table_2-TK_gene

Paper: PMC11416429
